Gene lists read by software from the paper's tables and supplementary files (Rummagene). Names were converted to human gene symbols, whatever the organism studied; row order is not kept.

Genes (8): ISG15, OASL, IFIT1, RIGI, IRF7, MX1, IFITM1, IFI44
Column: JCTH-10-284.nxml--Gene
Caption: 58 (DDX58) genes,49,50 and those associated with the interferon signaling pathway were manually selected (**Table 3**)  Differentially expressed genes and their functions in HCC cells treated with NDV/HK84OASLXAF1ISG15IFITM1MX1IFR7IFI44DDX58

Genes (7): ISG15, XAF1, IFITM1, OASL, MX1, RIGI, IFI44
Column: JCTH-10-284.nxml--Gene_symbol

Paper: PMC9039698
